Paper: PMC9553678
Source: Rummagene, which extracts columns of genes from supplementary tables. Genes are given as human symbols even where the study used another organism, and not in the table's order.

Column: 8774913.f1.docx-0-No_1
Caption: Figure S1. The extract DAD spectra of eight compounds in mixed reference standards (A) and Pheretima (B). Table S1. The similarity indexes between each sample and control chromatogram. Table S2. The annotation of GO enrichment. Table S3. The results of quantification (μg/g, n = 3) and anticoagulation activity (U/g) of Pheretima  Click here for additional data file
Genes (7): RPS13, RPS15, RPS16, RPS17, RPS18, RPS19, RPS20

Column: 8774913.f1.docx-0-No_2
Genes (9): FAU, RPS21, RPS23, RPS24, RPS25, RPS26, RPS27, RPS28, RPS29
